Paper: PMC12847974
Source: Rummagene, which extracts columns of genes from supplementary tables. Genes are given as human symbols even where the study used another organism, and not in the table's order.

Column: 41389_2026_597_MOESM1_ESM.pdf-0-KIF11
Genes (22): BRDT BRPF3 BAZ1A BRD8 BMI1 AKAP1 BRD1 BAZ1B ATF2 BRD7 BRD3 BRD2 BRD4 BAZ2B ATRX ASXL1 CBX1 AIRE ASH1L AURKB BAZ2A CARM1

Column: 41389_2026_597_MOESM1_ESM.pdf-0-DPF2
Genes (21): EZH2 HDAC2 FMR1 HDAC4 DPF3 HELLS HAT1 HDAC9 EPC1 HDAC5 EED HDAC8 HDAC6 HDAC1 HDGF EZH1 ELP3 EP400 HIF1A EP300 HDAC3

Column: 41389_2026_597_MOESM1_ESM.pdf-0-MTA1
Genes (18): PHF7 PHF11 PHF1 MTA3 PHF13 PHF14 RIOX1 PHF5A PHC2 PHF3 PADI4 PHF2 NAP1L1 PHF6 PHF12 NSD1 PHC3 PHF10

Column: 41389_2026_597_MOESM1_ESM.pdf-0-SCMH1
Genes (14): SETDB2 SIRT6 SHPRH SIRT5 SCML4 SIN3A SIRT4 SIRT3 SCML2 SIRT2 SIRT7 SIN3B SETMAR SETDB1

Column: 41389_2026_597_MOESM1_ESM.pdf-0-UBE2B
Genes (22): ACTR8 ACTL6A ATAD2 NSD2 WDR5 ARID1A ACTR6 ASXL2 ASF1B ALKBH1 ASXL3 ARID2 CYRIB ASF1A ATF7IP ACTL6B UTY ARID1B ACTR5 UHRF1 ARID4B ARID4A

Column: 41389_2026_597_MOESM1_ESM.pdf-0-HLTF
Genes (24): HMGN1 KAT5 KAT2B KAT6A INO80D KAT6B INTS12 HMGN5 HMGB1 INO80E HMGN2 HMGN4 INO80 WBP1 KAT2A HMGN3 ING2 HP1BP3 JMJD1C JMJD6 KAT7 JARID2 INO80C INO80B

Column: 41389_2026_597_MOESM1_ESM.pdf-0-MPHOSP
Genes (22): PARP2 MSL3 PAXIP1 PRMT2 MTA2 PARP3 PHF23 PHF20L1 NBN PHRF1 PRMT1 PBRM1 MYSM1 PHF20 PHF19 MTF2 NAT10 PHF21A PHF8 PARP1 MST1 PRMT5

Column: 41389_2026_597_MOESM1_ESM.pdf-0-SMYD4
Genes (23): YEATS2 TDRD6 TAF8 SUDS3 TYW5 TADA2A TP53 TET2 SUZ12 SP140L TRIM66 TET1 TET3 TDRD9 YEATS4 UHRF2 TDRD12 SUPT7L UBR7 TRIM24 TDRD7 WDR82 TADA2B

Column: 41389_2026_597_MOESM1_ESM.pdf-0-BANF2
Genes (21): CCNF ERCC6 BBX DBF4 CHMP5 CHMP4A DNTT BTAF1 BDP1 MRGBP CIC BOD1 CDC5L FXR1 DBF4B FBXL19 CHMP2A DMTF1 GMEB1 CHMP1A DEAF1

Column: 41389_2026_597_MOESM1_ESM.pdf-0-PDS5B
Genes (19): SMC2 PRR12 TERF2 RSAD1 SMN2 SMC4 RERE REV1 TOX SMC1A JADE1 TERF1 SRRM2 PES1 SMC1B SMC3 SCML1 RCOR2 PRMT9

Column: 41389_2026_597_MOESM1_ESM.pdf-1-CBX3
Genes (15): CBX7 CHD3 CDY1 CHD5 CDY2A CBX8 CHAF1B CHAF1A CHD2 CDYL2 CDYL CHD4 CBX5 CHD1L CHD1

Column: 41389_2026_597_MOESM1_ESM.pdf-1-HIRA
Genes (16): ING1 HR KDM4E KMT2D KMT5B KMT2E RHBDD3 ING5 KMT2C KMT2B KMT2A KDM7A KMT5A L3MBTL2 KMT5C ING3

Column: 41389_2026_597_MOESM1_ESM.pdf-1-SMARCE
Genes (14): SRCAP SP110 TAF1 SSRP1 SMYD5 SMYD2 SUV39H1 SMNDC1 SP100 SMYD3 SND1 STK31 SMYD1 SP140

Column: 41389_2026_597_MOESM1_ESM.pdf-1-BAHD1
Genes (14): CHD9 CHD8 CDY2B CECR2 CDY1B BRWD3 CXXC1 BPTF BARD1 CHD7 BRD9 BRWD1 DAPK3 DIDO1

Column: 41389_2026_597_MOESM1_ESM.pdf-1-KAT8
Genes (15): KDM5D KDM4A KDM4C KDM3A KDM2A KDM3B KDM2B KDM1B KDM1A KDM5B KDM4B KDM5A KDM4D KDM5C KDM6A

Column: 41389_2026_597_MOESM1_ESM.pdf-1-PRMT7
Genes (16): RCOR3 RPS6KA3 PRMT8 PSIP1 SETD1A RAD54L2 FSBP RAD54B SETD2 RSF1 PWWP2B RBX1 SATB2 SETD1B RUVBL1 RCOR1

Column: 41389_2026_597_MOESM1_ESM.pdf-1-ZCWPW1
Genes (14): ZHX1 ZRANB3 JADE3 ZMYND8 ZGPAT ACTR3 SMYD3 ACTR1A JADE2 NAP1L3 ACTR2 ZCWPW2 MGMT WDR11

Column: 41389_2026_597_MOESM1_ESM.pdf-1-GMEB2
Genes (14): MDM4 HMGB2 KTI12 MIER2 JMJD7 JMJD4 MIER1 ITIH4 JMJD8 HBP1 JPT1 MIER3 MDM2 HMGA1

Column: 41389_2026_597_MOESM1_ESM.pdf-1-TOX2
Genes (13): OCA2 UBTF C9 TRAF7 TSPYL1 TOX3 TSPY4 TSPY1 VEZF1 ZFAT TSPY9 TTF2 TSPY8

Column: 41389_2026_597_MOESM1_ESM.pdf-2-CHD6
Genes (9): DMAP1 CREBBP CTCF DOT1L DNMT3A CLOCK DNMT1 DNMT3B DPF1

Column: 41389_2026_597_MOESM1_ESM.pdf-2-LBR
Genes (7): MSH6 MBD5 MBD3 MLLT6 MBD4 MBTD1 MECP2

Column: 41389_2026_597_MOESM1_ESM.pdf-2-RBBP4
Genes (7): RBBP7 RNF20 RBBP5 SATB1 RNF40 RNF2 RNF17

Column: 41389_2026_597_MOESM1_ESM.pdf-2-TCF19
Genes (9): TDRD1 TP53BP1 TCF20 UBE2A TDRD3 TRIM33 TRIM28 TDRKH TDRD5

Column: 41389_2026_597_MOESM1_ESM.pdf-2-DNAJC_1
Genes (7): G2E3 ERCC6 GLYR1 EHMT1 EPC2 EHMT2 HDAC7

Column: 41389_2026_597_MOESM1_ESM.pdf-2-KDM6B
Genes (5): MECOM KDM8 OGA MBD6 RIOX2

Column: 41389_2026_597_MOESM1_ESM.pdf-2-SETD3
Genes (6): SETD7 SMN1 SFMBT1 SETD5 SETD4 SETD6

Column: 41389_2026_597_MOESM1_ESM.pdf-2-AD00067_1_3
Genes (8): ALG13 ARID3B ARID5B ARID3C ATF7IP2 ARID5A ARID3A BANF1

Column: 41389_2026_597_MOESM1_ESM.pdf-2-MIS18B_P1
Genes (7): MLLT3 NAP1L5 ORC2 NPTXR ORC1 MOCS1 PDS5A

Column: 41389_2026_597_MOESM1_ESM.pdf-2-ZHX2
Genes (7): ZHX3 IDH1 BRMS1 IDH2 ING4 MEN1 SIRT1

Column: 41389_2026_597_MOESM1_ESM.pdf-3-Gene_name
Genes (21): NOC4L EEFSEC FHOD1 SUPT7L NSD1 POLG2 SMARCC1 MBD4 ADD3 HMGN1 PHF2 BET1L PANX1 GAPDH ARMC8 SRXN1 TRAF7 A1CF VHL PRMT5 IMMT

Column: 41389_2026_597_MOESM1_ESM.pdf-4-FABP4
Genes (10): G6PD PGD GLRX NQO1 GSTA3 KEAP1 CEBPA GSTM3 GSR NFE2L2

Column: 41389_2026_597_MOESM1_ESM.pdf-5-Protein_target
Genes (14): PHF2 PGD EEFSEC IMMT GLRX PANX1 KEAP1 G6PD ARMC8 FHOD1 ADD3 VHL SRXN1 BET1L

Column: 41389_2026_597_MOESM4_ESM.xlsx-Supp_Table_4_shPHF_MSigDB-Unnamed_9
Genes (24): TNFRSF1A PDZK1 HMGCS2 PSMB9 POLG2 EPB41 ALCAM NOC4L STEAP3 SYTL2 ADD3 CP CD36 RAD51AP1 VHL DCK FBP1 PANX1 SRXN1 SMAD2 FLNC IMMT RPL34 GLA
